Paper: PMC10247994
Gene lists read by software from the paper's tables and supplementary files (Rummagene). Names were converted to human gene symbols, whatever the organism studied; row order is not kept.

Column: fendo-14-1184280.pdf-3-Gene_Symbol
Genes (10): SIRT1, CDKN1A, IL1B, IL6, NOX4, ATF3, PTGS2, ZFP36, NQO1, EGR1
